Paper: PMC12664586
Source: Rummagene, which extracts columns of genes from supplementary tables. Genes are given as human symbols even where the study used another organism, and not in the table's order.

Column: mmc1.docx-1-Genes
Genes (8): ARID1A BRAF CDKN2A EGFR MDM2 NF1 PTEN RET
